Paper: PMC7825361
Gene lists read by software from the paper's tables and supplementary files (Rummagene). Names were converted to human gene symbols, whatever the organism studied; row order is not kept.

Column: 6641429.f7.txt--Unnamed_2
Caption: Table S7: a complete list of the 796 somatic mutated genes transcriptionally associated to aggressive PCa and a complete list of the 1,264 somatic mutated genes aberrantly methylated in aggressive PCa  Click here for additional data file
Genes (766): NOP9, MBTPS1, SHC2, RSAD1, ABCA8, SH3RF1, TARBP1, DCBLD2, SNTB1, GALNT11, POU5F1B, RNF220, AGO2, PRTFDC1, RBL2, TRIM31, DOCK11, MMP9, LSM11, DNA2, NPIPA1, CSPG4, PTCHD4, TUBB4A, FNBP4, DYNC1LI2, P4HA3, SLC7A5, NT5C3A, SELP, IFI16, LMTK2, BMPR1A, BMP6, CCNJL, RAB3GAP1, CHD1L, NOA1, DUSP7, KLF4, SULT4A1, NUP210, VIT, FCGBP, METTL18, KCTD8, ECI2, GSE1, IRAG2, GAS2L3, ABHD8, EBF2, KIF6, MRTFA, FARP2, FAM227B, SRP19, HECTD4, PPP1R13B, FLG, SPRY3, EIF2S3, KNDC1, GSTO1, LRPPRC, ADAMTS15, ROR2, SETX, CACNA1B, AKAP6, NPEPL1, PPP6R2, MTCH2, BLTP3A, EOMES, EHBP1L1, ADAM23, GNA13, GJB5, DOP1B, GZF1, DNAH11, ZKSCAN1, ITPKB, KCTD14, PPIL4, TTC17, CEP85L, KLHL36, ZBTB34, PGAP4, YAE1, RNF215, LEKR1, SEL1L3, EZH1, CS, SLC9B2, ZFAND4, NLK, ABHD6, GPALPP1, MIA3, MYCBP2, UBR3, CYB561A3, LYSMD4, ASPM, PKHD1L1, PIK3CB, PSMC6, LRRC37B, SACK1B, MXRA5, FAM171A1, KPNA5, GLI2, KMT2E, TMEFF2, MTCL2, PIEZO2, CA2, GOLGB1, ZNF665, TUBGCP3, ARPC5L, B2M, SV2C, CERS5, ADAM19, UTRN, CKB, SELE, PTPRZ1, NFIL3, CTSG, HELB, MYO7B, PCDHB15, TICRR, CCNG2, UNC13A, PER1, ANKRD13A, MYSM1, LYSMD3, FZD4, DISP1, NKX3-1, MT-CO2, ASB1, SLC12A7, ADAMTS10, SLC27A3, SPATA6L, COL15A1, TSC22D4, NBPF8, ATG2B, SGMS1, ATP9B, PGAP1, MT-ND5, PPFIBP2, CCDC57, CDC20, TRIM25, KDM4B, TLL2, PODN, JAK1, NPIPB4, EPB41L5, DDX27, SCN8A, PKDREJ, NKTR, TANC2, MOB3C, IVNS1ABP, SACK1F, MMP11, TSG101, OLFML3, FRY, GUCY1A2, ARHGAP39, ADAMTS8, GPAT2, ANKRD34B, PCSK2, SPIDR, ZNF285, WDR48, SPECC1L, L3HYPDH, KIF26B, BOD1L1, TDP2, TTLL12, PCYOX1L, ALDH1B1, SLC26A3, UCK2, APOB, KNSTRN, RNF144A, SLX4, FAM120B, TMEM192, TFAP2E, FCER1A, CMTR2, FREM1, DNAH2, TASOR2, SNX30, CYC1, PCDHB11, ZNF839, MAP1S, CDH2, AOC1, USP54, TWF1, KMT2B, FASN, MMRN1, LRGUK, IQGAP1, ESPL1, TSPAN7, CSE1L, KLHL15, CXCL1, BEND3, TLR5, FAT2, SRSF7, ADCY2, LZTS3, PSMA6, ACAT1, MOCOS, H2AC8, INTS1, ESYT2, HIVEP1, USP53, COQ7, MRPL15, PLA2G4A, EPDR1, NAALADL2, RFTN1, THSD7B, TOP2A, PFKFB4, SCAP, SRSF1, RBBP5, NRIP1, ZNF827, CENPE, MCM2, TRIM22, SEL1L, CHD9, FAM217B, KSR1, ZNF281, DUS1L, SNAI1, SI, GPI, CCDC178, ZBTB35, TRIM38, SMC5, PALD1, SUGP2, SLC16A4, TYRP1, HJURP, R3HCC1L, ITGA9, ANKH, KRT86, TM7SF3, RERGL, TTC1, KLHL6, SUCO, SUPV3L1, PIK3C2B, ZFP36L1, DHRSX, BNC2, PARS2, TMEM87B, ZBTB44, MYO6, CCT4, LACC1, CDKN1B, CCT2, TPSAB1, UNC5D, CYP4F2, SOBP, CPD, FOXB2, AKNA, TSPAN2, POGLUT3, SPECC1, BCAR3, IFT43, ARC, TRAF2, GCNT4, PTRHD1, ADAMTS9, GALNT15, GFUS, BMPR1B, TLCD5, PIP5K1C, SIGLEC1, ATP8B4, PIK3CA, TNC, CCSER2, ABTB2, PRKAB1, ZNF782, SUN1, LRFN3, TTC38, EXOC3L1, MSRB1, MAP3K9, PAXBP1, PIK3R2, VWA8, OSR1, GDF6, MED16, ZNF783, PRRC2A, BCDIN3D, MYO1D, THRAP3, NAV3, PLXDC1, ILDR2, DECR1, TENM1, PTH2R, ANPEP, SEZ6L, BRD10, KAT6B, ACSBG1, CDC42EP3, ZNF799, CYP4F3, KL, TIAM1, FDFT1, MMP17, TMEM45A, ZNF230, RANBP2, FOXQ1, PRXL2C, ADAMTS16, NBEAL2, CHAMP1, SPDL1, SEMA3F, BLMH, DCHS1, ANKRD28, ANKRD44, KIAA1614, GFPT2, GLDC, MPDZ, DOT1L, DHTKD1, CCDC180, TRIM28, ALYREF, FAM174B, SNX29, NXPE3, B4GALNT4, ALDOC, GRPR, ACACB, ACTG1, SERGEF, SEMA3E, SRD5A2, CD1C, KHDRBS3, NADK, C7, ACSS1, ARHGAP31, MAPKAPK3, EMILIN2, ZNF287, ZNF347, KIF18B, DNER, RPL11, EIF2AK4, VANGL2, GLI3, ZNF366, TNFAIP3, PCDHB2, DGKQ, NPDC1, MIIP, MSI1, PBX1, TECPR1, CD6, LRP2, ZCCHC10, SRSF2, PLEKHS1, SRMS, DRC11, DGKI, DAPK1, COL6A1, WASF3, EPHB3, EPHB1, COBL, HCFC2, CHMP4B, CETP, SMURF2, RNASE6, TCN1, ECPAS, NUP205, CAPZB, CCSER1, IFT27, B3GNT3, PCP4, SPATA6, UGT2B4, SIN3B, MMP10, HP1BP3, TMEM243, RCL1, FZD3, DIMT1, SAMD4B, RPS6KA6, SHROOM2, ERF, SYT7, AKAP8L, ZNF777, UBALD2, EXT1, HOXB13, ZNF485, FOXN1, ARHGAP32, S100A8, NIM1K, ZNF551, SLC22A3, ARHGEF39, JADE1, HS6ST1, HEATR3, CCDC171, BRAF, ACER3, SNRPA1, ITGA10, RBFOX1, SLC20A1, RTF1, SIX2, AFG3L2, ZNF341, NBPF14, MEAK7, ANKLE2, NDUFA10, FAT4, MACC1, MTG2, SCN7A, KLHL20, ADAMTS3, GALNT14, UNC13B, PHF3, ACTR5, HID1, SIX1, FBXO6, ZCCHC14, TRIM29, USP31, ESCO2, RANBP9, GOT2, PACS1, ENGASE, PLSCR1, SLC30A9, RPRD2, HYPK, CDH19, ZNF7, KIF3B, KIF21A, NPAS2, MRPL19, BNC1, FAM91A1, ARID5B, PEAK1, SPEG, ZNF579, SEMA3D, ITGA2B, KLK1, ITGA8, MMP24, KANSL1L, PDK2, TBL1XR1, NEK7, CNKSR3, ABHD17B, ATP10A, CPAMD8, SFSWAP, LRRN1, MRPS9, CGNL1, ELP5, PAPLN, GRIP2, LDLR, KMT2A, SLC27A4, PAGR1, CD207, TTL, TMEM145, DAB2, TELO2, RRAGA, PPP5C, NUP160, LAMP3, CELSR2, ERMARD, UBAP2, IFI30, CA8, HSDL2, CHD5, ALOX15, AP5Z1, DPY19L2, ADGRG6, FMO1, RYR2, GNPNAT1, PLCH2, CTNNAL1, NOB1, STAC, B3GNT9, PGM1, GLI4, SMU1, IRF8, PAQR8, CCR4, ATG14, SP110, L3MBTL4, ATOSA, CHSY3, COL28A1, UAP1L1, PGBD1, PPIG, ZDBF2, ZNF587, SNX4, VPS11, TTBK2, GIPC3, FAT3, USP28, PIK3AP1, CHMP3, ZNF404, SATB2, YEATS2, TSLIG3C, SHISA2, PEX6, ZSCAN32, SLC18A2, CPQ, SLFN12, SLC25A23, SORL1, TUBG2, NAA60, ADA, KRT14, EVA1C, MFAP4, ACTN4, MED4, SLC7A4, KCNT2, POLG2, ALOX5AP, EVI5, SRSF12, SLC4A7, TNS4, BMPER, DDX39B, SYNE3, SERPINB3, MLEC, NCCRP1, VWCE, TFDP2, ALDH1A1, SMYD2, ACTRT3, ZNF292, KLK4, ABCC8, CDC6, ZNF615, TTYH3, DOCK3, THSD4, MYH15, CLCA2, WSB2, CLASRP, MFHAS1, IL13RA1, PEX2, PDCD5, HIPK4, CMYA5, ZNF471, SCNN1B, ZSCAN25, UNC5A, STK35, C8orf82, NDST2, MMP26, EEIG2, ZKSCAN7, RESF1, DUSP18, BCORL1, SOX12, SEC14L5, LPIN1, ASB8, SLC35F4, TENM3, ZNF212, TBC1D32, FMN2, AGPAT4, MTA1, PXDN, VIPAS39, SLCO2A1, MYH10, SLC12A8, AP3B2, IRS1, CEACAM6, COL17A1, ZC3H3, ZFPM1, STOX2, PDPR, SKIDA1, FAT1, SPATA20, GAL3ST1, TRPS1, NAB2, ORC3, RFK, TSHZ3, CPED1, GAN, MFSD6, UBC, KMT2D, ISX, DLGAP2, UVSSA, RAG1, MINAR1, HOXB2, WIF1, KLHDC1, NXN, SYNJ2, FBXO16, SLC8B1, DNAH1, ADGRG1, LRP4, MFAP5, PARP1, PCF11, SLC6A16, DNAH8, CTTNBP2, PTGFRN, COBLL1, BPIFB1, MIOS, CDC45, EBF4, TRRAP, ZFYVE26, SH3GLB2, CELF2, LONRF1, RNASEL, NXPE4, ZIK1, KANK4, TRIO, KLHL30, GTF2E2, AHDC1, NID1, ARMH3

Column: 6641429.f7.txt--Unnamed_10
Genes (1249): ITFG1, USP35, TSPAN16, S100PBP, GTF2H1, PSG1, CMTM1, SLC17A8, RALYL, NECAP1, MCM8, OR5M8, FBXO24, TMEM86B, CLEC4F, CLEC16A, ICAM3, TLR8, GRIK1, SPTBN4, FEZF1, IL9, LRRIQ3, ITGB1BP1, SH3TC1, PADI4, CC2D2B, UPP1, CEP63, ASTE1, OASL, MAP2K4, GAD2, PGLYRP3, CCNYL1, TPR, FGD3, CTNNA2, LCE2A, HCRTR2, SLC5A10, ATP6V0A1, PDS5A, PRKDC, ABCA12, NLRP4, TLK2, CUL4A, PTCHD3, PMF1, MYL1, MOCS1, C17orf78, TMPRSS9, PC, DBF4B, DOK1, EGR2, PDE10A, RFXAP, BCAN, IFT80, VWA3B, ADAM29, FBXO4, NOL9, TFDP3, C7orf57, SEPTIN4, ST6GAL1, PTCH2, IL21, LTC4S, ZW10, EYS, HOXC11, INSRR, PSG4, HEPHL1, BANF2, PCDHGC5, WNK4, FANCM, NPTX2, ALPI, HJV, GCNT2, POM121L12, PLCZ1, CDKL3, FCER2, LRIG2, CD1E, ZFP28, SPANXD, METTL13, STAG3, RGS3, OR7A5, KCNA3, ASH1L, SCARF1, KRTAP5-6, TAS2R19, MFSD1, GPR78, SAV1, ZNF548, COL4A1, ATRX, SUPT16H, ZNF554, CTSD, TEP1, ITGB5, OAF, LIPT1, ATP13A4, INTS7, SERPINB2, SOX9, ITIH3, SIPA1, TSNAXIP1, PCDHA10, SCG3, HDAC11, FEM1A, ACTR6, SNTG1, VMA12, STK31, GPRC5A, CAV3, PACRGL, TAF5L, FSTL5, UBE4B, HAPLN4, OR8U3, RECQL4, PSMA8, FOXG1, RPL10A, CPE, ETAA1, TMC8, ZNF33A, GPATCH3, NASP, AIM2, TM9SF2, SACK1C, TSHZ1, FNTA, LBR, RBKS, CCDC17, JAK3, KCNH5, SCN4A, ASB15, LHX5, VGLL2, STT3A, CAPN5, DPP10, IRF4, ABCA5, PDE4DIP, IGF2BP1, CCNK, ZNF182, CDH13, ALG2, ARMC2, CAPZA3, PCID2, CYP21A2, TLCD4, KLKB1, SMC2, TTN, ATP10B, DPPA2, SH2D3C, LSM14A, FASTKD5, LCP2, ST8SIA3, DLX5, DEF6, REG3G, DNAH3, SHPRH, DYNC1H1, AGTR1, SERPINI1, NAA15, RASGEF1B, NUP133, THOC6, DMRTA2, ADAM12, NPC1L1, FZD6, PIH1D1, FRS2, NPAS4, IFT88, ELAPOR2, HERC4, PPEF2, ANKRD30B, CCDC28B, RAD51AP2, WASF2, ACAA1, NSD1, PEX16, SLC28A1, WNK1, NUP98, AFF1, SF3A1, TTLL10, C1orf56, PIK3CG, OR2J2, POGLUT2, DCAF8L2, RGPD4, CYTH4, USP37, UBLCP1, SCN1A, BARD1, ADRA1B, CUL9, LRRTM3, ALPP, LRRFIP1, PUS7L, KCNH4, EP400, MAGEA6, SNW1, APOC4, FAM47A, KRTDAP, STAMBP, RAD21, GPC3, H2AZ2, ANK1, NR6A1, BRD9, EXOSC10, FGFBP2, EPS8L3, SYT10, KRT25, MYF5, PNMA5, SEC31A, PON1, PSMC5, SIRT1, FCGR2A, USP32, SLC6A3, MEGF8, RUNX3, INS-IGF2, TGFB1, FSCB, TSGA13, FOXR2, PPP4R1, TUBA3C, DALRD3, MYG1, ELN, BCL2L11, SLC12A6, GPR174, MUC16, PSG8, TMPRSS7, SPEN, SPAG8, EHHADH, VWF, FRMD7, GLP1R, ZNF648, LRRC15, AEBP1, DCAF4L2, DPEP3, PSG3, SULF1, INTS3, CNTN6, SLC17A7, A1BG, ANXA13, ABTB3, SKIC3, CACNA1E, TINAG, GLI1, TXNDC2, AGPAT2, CDC7, ZNF160, UBE3B, ALK, CLCA1, MYO1E, RNF186, REV1, TBX20, ZNF69, CIRBP, PCDHA6, CCR9, ZSWIM5, IHO1, GHRL, MPEG1, DPH5, CHD2, C1QL4, CLCN6, ZPBP2, HNRNPUL2, CREB3L2, CLASP2, PPP2R2C, MYEOV, GABRR1, XRCC5, ITGAM, C10orf53, KTN1, ANO3, CDH1, VPS16, GIGYF2, PIWIL3, PKD2L1, GBE1, XRRA1, BPTF, TBCC, ZNF556, OSBPL10, CCDC70, ZZEF1, RAC1, CAND1, CAMTA2, SLC39A12, MRPL2, UBASH3A, EPB42, GTF2B, CDH12, SSX5, GFI1B, POLR2B, KLHL10, TUT4, ZNF35, TSSK2, AMDHD1, LRP12, BFSP1, SEMA4G, SLITRK5, NFKBIB, HGF, OPCML, SP2, TFR2, ORMDL1, CCDC87, ZSCAN10, RLIM, POU4F2, HYDIN, MFSD8, TNFRSF11B, HTR2C, ALPK2, GRIA4, CCNY, CAPN13, GTF2H3, OSGIN2, SEMA6C, ARHGEF11, KCNJ10, GGCX, RNLS, KCNJ13, OR10H2, COL24A1, PGLYRP2, CR1, MYH7B, LMAN1L, CNTROB, TCIRG1, CABLES1, SRGAP3, USP20, SCMH1, CHRAC1, ZNF559, SAG, KEAP1, WDFY3, SPATS1, WDR76, SLC6A20, CD209, SPINDOC, SIGLEC10, TLCD3B, ZNF804B, KBTBD7, ITLN1, PCDHA4, PHKB, ANKRD55, DCDC2, ATP7A, HSPBP1, PRPS1L1, ME3, MSC, COX11, CDK20, UBE2I, IL12A, UGT1A1, PAPPA2, SLC4A1, CNTN4, C2orf80, C6, SPATA31H1, ZNF563, KIAA0753, NLRP3, ZNF594, BIRC6, ATM, SEMA6A, CEP76, PSG5, SLC4A1AP, MSH3, TRIM5, TFAP2B, A1CF, ASAP3, BCLAF1, PADI3, TRPC5, PHACTR4, NLRP9, RGMB, RP1L1, ATP5PD, PKHD1, TAGLN3, SYNE2, KCNK17, ZNF449, SACK1A, NCAPD2, BCKDHA, TEX264, CYP8B1, CRYGN, MUSK, CHD4, CLSTN1, LRP1, KRT78, XIRP1, AGFG1, XPNPEP2, C2orf76, NEUROD2, FGA, ITIH4, SLC26A8, FMR1NB, KIF24, H4C1, CHAT, KCNV1, KDM6B, SMARCAD1, RBM17, PARD3B, PLCH1, MUC17, EPS15, DCDC2B, MTMR2, ANKRD37, MTTP, DHRS1, TRARG1, KALRN, NCAN, KRTAP5-9, STAT4, PSG7, ANKIB1, IL2RB, AHSG, C12orf42, LMAN1, ATP2B2, ATP4A, TNFRSF6B, ANKRD50, BDP1, HSPA1B, APPBP2, NT5C2, PRSS50, SMC4, TCF20, TAF13, STYX, LILRA6, TNFRSF10A, NDUFB6, PNOC, CLDN9, ZNF571, BARHL1, SLC13A4, PPM1A, NEURL4, NPPB, ARPC4, KCNA1, COL1A2, GRIA1, UROC1, GLOD4, LILRA5, PAPSS2, CENPT, EFTUD2, SPN, FUT9, EED, IL1RAPL2, FGR, C5orf22, CPS1, VRK2, PFN2, UGGT1, SPRY4, HNF4A, MASP2, ZFHX4, AHCTF1, MDGA1, IFT140, LRIT3, TXNL1, SPATA21, ACVR1B, TNXB, RREB1, DMRT2, GPBP1L1, F13A1, SPG11, HCN1, CTAGE9, CLTCL1, ZAN, NCOA1, KRTAP10-4, ZNF778, RETSAT, SERPINA10, VAPB, SOHLH1, CHSY1, SPIRE1, UNC13D, RSPH6A, LRIG3, SACM1L, FGF5, FPR2, TMPRSS11A, SFI1, KERA, TMEM132E, NEUROD6, TBC1D8B, TSTD2, VGLL4, PDP2, FERMT3, MMP25, RASAL2, FLII, STAT1, TMPRSS6, XRCC6, PCDH12, SLC22A8, RBM27, P2RY10, UACA, KRIT1, CR1L, KRTAP10-1, ABCB5, ZMIZ1, ICAM4, TMUB1, RAD54B, TACR3, PAMR1, TEKT1, RAB11FIP1, KIF2B, YJU2, NCSTN, UTP20, CNTN5, CAPSL, ASB4, CNST, F11, TRIM42, H3C3, SLC25A2, SERPIND1, LYSMD1, CCDC141, ZNF621, MON2, SLC3A2, SRCAP, SIGLEC12, COL19A1, TRIM74, XRN1, MAGEC1, ANGPT4, UGT3A1, TOX4, CADPS2, PYHIN1, ARHGAP6, GNPTAB, HES1, ALMS1, DGUOK, IL7, SPAG6, KCND2, MATN4, ZFYVE9, IKZF2, PCDHGA8, USP6NL, MYH7, ITGAL, MARK1, PDZD2, HMGCL, ASTN2, IGSF11, SCEL, GRM1, RBM12, LRRC3B, PCDH19, DDX47, SIGLEC8, CASC3, AMPD2, TRAFD1, DEF8, NR5A2, CTSA, MOG, C16orf54, ADAM10, GBF1, HARBI1, ANKRD33, SYNRG, RUFY2, TAF1, KCNC1, HOXD3, DYRK1A, SLC10A2, SLC2A13, CREB3L3, BRCA2, MYH9, GP2, PIAS3, ADNP2, SLC16A6, FCAMR, LGSN, CDH5, ITIH1, H2AZ1, HLA-F, SLC13A5, TPTE, RO60, PPIF, NHLH2, SESN1, RAC2, C1orf87, TAS2R46, ABCG4, KCNK2, IFT122, SDHB, CHD3, HECTD3, NIPBL, ARID2, DDHD1, RIMBP2, POU6F2, UBQLN1, NR2E3, IWS1, NDUFB5, ABCB11, ZIC1, THYN1, SLC7A10, TP53BP2, CDC37, TRIM10, PLEKHG4, CCL4L2, PAG1, HOXB5, HMCN1, SLC5A12, GBA3, DNAJC28, PCDHA8, MDGA2, NPY2R, EXT2, GYS1, SON, KDM2A, BTNL3, PKP4, PDZRN3, TSHR, SIGLEC11, SIAE, MYPN, DNAH12, SSH2, RGPD3, PCDH11X, H3C8, ANKRD17, AFF3, TRPC3, CLEC14A, ZFP42, CIROZ, RFPL1, DCAF12L1, AMD1, TIMD4, DNTT, PHF23, PCDHA5, SIPA1L2, ZNF557, OTOF, VAX1, MYO3A, MAGEA10, CATSPER1, IL16, TBC1D13, SP4, ZNF250, SCAMP1, SPAM1, CLDN20, NKAPD1, SCN2A, DZIP3, ELMO2, NISCH, STAU1, WBP2NL, CAPN3, SYK, IZUMO1, CDH8, FOXD2, UGT1A7, ECE1, PCDH15, DRC10, UBTF, HS6ST2, NEB, SP3, GNPAT, PAPOLB, PAX3, HROB, PCLO, PRDM9, SLC1A2, ZNFX1, ATP1A3, TPPP3, NUP37, SLC7A2, ZNF716, STXBP1, TADA3, CHRM2, CD8B, SSX3, DLL4, FBXW10, NSA2, TP53, CARD9, IFT70A, CTBP2, USH1G, FAM13A, RAPGEF4, LILRA1, CCNA1, GRB7, GARIN6, ZSWIM2, ZNF608, SH2D2A, EXOC1, VPS13C, KRTAP19-6, CTSC, CUL3, DENND4A, PTPRM, INVS, CNOT1, SENP7, SCN11A, TRIM72, ZNF714, SLC5A7, URGCP, CCPG1, HUWE1, OCRL, NAGK, STAG2, CSNK1G1, PTPRC, SNRNP200, ILDR1, MAG, CXCL16, KCNB2, CDK12, PTPRH, FNIP1, TFAP2D, GPATCH1, APLP1, CLEC4C, NEUROG3, OLFM1, USP24, WBP11, MAP2K6, MYH6, RBP3, ARHGAP21, FBXO38, UGT1A4, CEP170, EFCAB5, KLC1, PCDHA13, JMJD1C, PCDHGA3, DDI2, CCT8L2, ADAMTSL2, HSD3B2, DOCK2, LHX3, TUBA4B, GABRA4, SERPINE1, CPNE9, THAP4, DRD3, MYT1L, FAM163A, SOX11, KCNK4, SARDH, VLDLR, PITX3, PCDHA2, IL38, KIF21B, CACNG2, TTC39C, KDM3B, MUC21, MSL2, RNF6, CFLAR, PDE6C, EFNA3, SETD1A, XCR1, LRRTM1, FOLR3, DRC4, IL17REL, TRIM45, DIDO1, EML5, CNGB1, CNTLN, USP38, OR56A1, SF3B3, GH1, FAM131A, RAE1, THADA, FOXL1, ZNF155, MED15, ATG4A, LHCGR, HEPACAM, ACAP1, OSGIN1, GPR137B, WDR33, EZR, FAM151A, PIP4K2C, MEGF6, PAX9, PKD1L2, SIPA1L1, KIF1B, CHID1, CCHCR1, SCAI, CNTNAP5, SOCS4, PSMB11, PLSCR5, ABCC12, PKD1L1, SLC7A14, CEP57, HTR6, ACTR3, PCDHB7, ZNF813, PPP1R10, PLIN3, NOL8, TAS1R1, CHI3L2, IPMK, MTA3, FKBP5, CEACAM5, CDC16, PHACTR3, SMARCE1, AP1S3, CDC42BPB, SPHKAP, ZNF568, TSC2, DMRTC2, GPR183, C10orf71, SH3GL2, TMEM209, SLC24A5, RRAS2, TMEM131, FSCN3, GTPBP8, ADORA3, OTX2, APOBEC4, LRRC8C, SORCS3, HRAS, STAT3, PCSK9, CCRL2, TRPA1, MRPL40, NEU4, XIRP2, KYNU, PALB2, BTBD8, SCYL3, LCMT2, NEK8, MAGEA4, PTPRO, DNAH9, ESM1, SLITRK1, CSMD2, FURIN, NCR1, COLEC11, TNFRSF21, PTDSS1, FCRL1, OTOA, CREBBP, PASD1, CCDC146, POLR3D, SNRPC, ARF1, CFAP263, CWF19L1, TTC29, GLYR1, UGT2B15, VPS33B, TCTN2, ISLR2, NR1I3, GON4L, MAST1, ARID4B, WAS, KRTAP5-4, ABCB4, FANK1, ETV3L, CAPN7, DYNC2H1, EFHB, PAIP2, VCAN, PRMT1, CTCFL, FBLN2, EIF4H, SLCO6A1, GSG1L, FLT1, HKDC1, PCDHA12, LRRC36, MTMR12, CALCR, TPTE2, THAP9, DAAM1, IFT172, FCRL6, TRPM1, TNFSF14, MORN4, SUSD2, KCNH7, FKBP15, DHX16, SPTY2D1, RECQL5, LAMC1, F7, COG7, ADAMTS6, ERMN, ZNF398, NETO1, ARHGAP26, KCND3, IKZF5, ZNF492, KIAA1586, MFNG, GRM8, ATF4, ZNF574, OR2L2, BIRC7, PLA2G4F, SLC23A1, HTR1E, ETV1, LRRC4C, RGS5, ZMYM3, USP33, POTEA, GABRB1, QRICH1, GRIN2B, LANCL1, NDST4, IBTK, NCOA3, DCC, SNX13, KIF25, KRT85, ACTN3, MRPL1, SNAP91, IL17RC, H2BC9, PHF20, OR5M10, LY9, UBE3A, CYP11B1, ITGA4, C1QC, GSX2, TAAR2, TRPC7, AP2A1, S100P, CADPS, CHST14, HNRNPCL1, USH2A, LOXL3, OPA3, APC, TMX3, RET, MANEA, RGS20, ERBB2, ZNF823, OC90, MYH2, ZRANB3, DNAH6, ATG4C, BTLA, GDPD3, CCDC9, ERCC6, KRTAP5-1, GPRIN3, MGA, CCR2, DDX42, IMP3, ALPL, ABCG5, SNUPN, HEXIM1, CD96, BRD4, BRWD1, TM4SF4, CEP152, MYCBPAP, CAPRIN2, ZNF148, LILRA2, DDX1, RELCH, SNRPN, KIF19, APPL1, CEBPZ, CHD8, SLC1A5, ZNF17, MAN2A1, NRAP, BRPF1, RABEP1, RHBDF2, SLC22A9, ROS1, FKBP10, LYN, GARIN3, PSMD5, ATP6V1C2, AP3M1, NUP210L, LIG4, ZNF256, FCN3, NAA20, TMEM63A, MYLK2, LRFN4, AHCYL2, LMF2, ZNF408, XPA, ELOVL3, OTOP2, LILRB1

Column: 6641429.f6.txt--Supplementary_Table_S6_A_complete_list_of_all_the_1_702_genes_containing_somatic_epigenetic_and_gene_expression_variation_associated_with_aggressive_PCa
Caption: Table S6: a complete list of all the 1702 genes containing somatic, epigenetic and gene expression variation associated with aggressive PCa  Click here for additional data file
Genes (1689): TMC7, BDNF, ARMC5, CDS1, ARHGEF2, LIMK1, ROBO4, SUPT6H, WWP1, ITSN1, INTS6, PROM1, NDUFS2, ZNF836, NOL6, AJAP1, LINGO1, MYO15A, SLC22A10, SHANK2, MEOX2, YTHDC2, ELMO1, NTN5, ZC3H13, HYAL1, POU2F2, RAC3, PCDH1, C16orf46, FMO4, XTBD1, EBP, GPC6, CHTF18, DNAH10, CSNK1G3, JUP, FAM174C, FBN1, BYSL, G3BP2, SAMD9, SOX13, NOS3, CCNE2, KIF13A, GBP3, NSFL1C, MTMR6, FER, BACE1, ARID3B, MBNL2, ZNF521, TRANK1, DLEC1, PSAT1, STK11IP, YY2, DACH2, IGSF1, EVC2, NME1, HSPA5, PDGFD, SMAD6, DRP2, MAMDC2, UTP23, PLEKHA8, ZNF215, ZNF423, KRCC1, RHOBTB3, ARID1B, XPOT, SSBP2, ZNF165, MTMR7, DNHD1, DOCK1, PMM1, SCAF1, RALGAPA2, ARL2, KIF5A, WDR13, EPHX1, KDSR, SERINC3, TRIM33, MPP2, GLE1, IPO8, XPR1, TBC1D2B, SMAD3, SLC23A2, ZSWIM3, FREM2, WDR7, ATF2, PCDHB16, CDK19, PPARGC1B, RELN, SV2A, MAPKAPK2, HDLBP, KLHL14, SP140L, NPTX1, DNAJC2, MUS81, TACR1, GRHL2, MUC2, CHRDL1, ZNF43, RWDD2A, BMP4, SGSM2, CSF3, ATP2C1, USP30, ARF4, PCDHGB1, GSTM2, HIPK2, ANK2, DDX41, ALCAM, SESN2, SNX33, ARHGEF10L, ASAP1, TOP1, FCGRT, PPARGC1A, MAN2B1, UBXN10, NFE2L1, ARHGAP15, STARD8, NGLY1, ENPP2, MYBBP1A, GNAI2, TIMELESS, CCDC40, ACSS2, DNMT3A, MCM3AP, GRID1, P4HA2, BRIP1, DCBLD1, TAOK2, TBX1, TMEM132A, FILIP1L, C16orf89, ERBB4, EPB41L3, DST, EGFR, EPB41L2, MID1, SLC34A2, PCDHGA9, RPS6KA5, GARIN5A, ZNF154, PPFIBP1, RUNX1T1, SLC38A11, RBM25, SMOC1, AADAT, KIF14, ALOX12B, ARAP3, NCKAP5, UBQLNL, BOLA3, MAP3K11, MID2, BCHE, MBD6, MBNL3, ASTN1, KLHL4, PYROXD2, PRSS12, ZNF646, FLNC, NSDHL, CDH6, SGCD, TTC31, ADAM28, RBL1, TDRD6, ENOPH1, SLC25A46, MSH2, ZNF689, DEPDC5, PDE3B, RSPO1, ADAMTS14, TEAD2, ZNF668, LMNA, PRDM8, BCL11B, APBB2, KLK14, CFH, TRMT1, CUTC, CACNB4, NRBP1, CRISP2, SMOX, GMIP, DNAH17, H2AC7, ANO4, IL1B, OPA1, CACNA1D, ZNF319, FIBP, ALG14, FLRT3, ZNF93, LTBR, CSGALNACT1, EFNA5, ANXA4, GRHL3, HNRNPA1, SLC6A6, ZEB1, CCNB1IP1, PABPC4, ARHGAP11B, DZIP1L, THBS3, EPN2, ZWINT, TMOD2, EPHA7, TCERG1, ZDHHC14, TLN2, SLC16A3, GYPC, ADD1, TRPM4, POLN, TF, TYK2, CYP2D6, CHST2, SLC16A13, TCF19, ACAD10, PAK1, MED26, SHROOM3, HTATSF1, MCTP2, GGN, ASPN, SHE, TOR1AIP2, SACS, HSPG2, ITPR1, SYTL2, PDK3, CDK5, MBD1, NUPR1, HNRNPL, CD81, CHFR, SORBS3, GSTM3, ZNF83, MICAL3, FAHD2A, AP4B1, CA12, ZFX, GTF3C1, KCNK5, TACC1, DDX24, UNC93A, PRKCA, CAMK2N2, CCDC81, NSMAF, ABHD2, VMA22, VGF, ZNF365, PPARG, EIF4G1, LIG3, TJP1, NELL2, TNFRSF10B, IDE, E2F8, ZCCHC4, POLR3A, SS18, PIK3CD, SLFN5, UBA6, ST3GAL1, MLST8, OTX1, HK2, TAF2, ENAH, MET, PREX2, BANK1, ALS2CL, PARN, TNKS, OGT, DNAJB4, ZNF76, KLK2, CD200R1, ITGA1, ACP1, SEC61A1, CSDE1, H2BC18, AAMP, XPO7, MMP12, SNCAIP, TBC1D5, BTN3A1, RPL7, MAP2, PPP2R1B, LAMA4, GCC1, CACNA1C, METTL6, ETV6, HHIP, LYST, ACTA1, CLCN3, BRCA1, CCDC69, CCNG1, IRGQ, SSRP1, BAZ2B, CD83, DOP1A, INPP5B, MMP16, ANKMY2, ILF3, LIMCH1, RANBP6, GPATCH2, RANBP17, DCHS2, HINFP, PLK3, ABCC4, SMARCAL1, ZFP64, PCDHGA2, PARP9, BAIAP2L2, NEFM, RBMS2, MUC15, GOLGA2, ANKRD13B, CAMK1, ANKS3, CSAD, PLCB1, DNAH5, TBC1D1, DHFR, PDP1, PCDHGB6, FBXO21, GSTO2, HIPK1, PCDHB8, PAXIP1, UBR1, MAP3K7, ERAP2, ARHGAP11A, EHMT2, HSPA12A, COL12A1, PTPRD, NWD1, PSMG3, CACNB1, FXR2, HECW1, DPP6, C22orf23, FRMPD1, SLC2A9, ABCC3, GANAB, NUDT12, MAST4, TRIL, ADAMTS13, CDH22, MMRN2, CPEB4, COL11A1, ECRG4, SIPA1L3, ATAD3C, AHNAK, CLDN12, LOX, HNRNPD, SPON1, RNF26, CD163, C1S, DHX40, CARD16, MAGI2, UBQLN4, ELF4, SLC27A5, CNNM1, ATG12, HCFC1, XKR9, PRMT6, MRTO4, WDR77, CEACAM1, GBA2, DKK1, HARS1, COL4A2, ISCU, LONP2, LRRC17, ERCC2, ROBO1, LTBP1, ADNP, ALKBH1, FZD7, TYMS, ZNF616, DAGLA, MDM4, PDS5B, DOCK4, GARIN1A, HGS, CAD, ZNF841, BTG3, TANC1, LIMK2, TSGA10, LRRC8B, RNF8, CCDC148, SHKBP1, EARS2, SLC44A4, SP100, URB2, DNAJC13, CNTN2, IFIT2, BUB1B, ACVR1C, VPS35, EPM2A, MACF1, TRIP13, POLE, MTHFD1L, SPAG1, CA13, LAMB1, RIOK1, RINT1, NYNRIN, NID2, CEP15, PCDHB14, AHNAK2, FHOD1, EPCIP, TTLL6, JUN, NUP107, CXCR2, DCN, DPYD, RAB4A, SUOX, STK36, RIC3, ABCA4, WFS1, GABRE, POLG, ACADSB, SACK1G, ANXA11, HIPK3, WDR43, GSDMD, ARSL, MTMR3, ZNF638, TANK, AMOT, CDK13, NTNG2, TRIM62, CCDC82, IQUB, ATP2B4, RBM26, CSMD3, SF3B1, CFL1, PSME3, GNAZ, ZNF652, METTL14, PPP2R3A, GBGT1, SAMD3, ZEB2, TAF15, GINS1, SERINC1, NAT10, SV2B, ZNF181, MYLK, NRG2, FBN3, PPP2R5A, MCM10, NUFIP1, TSHZ2, NUFIP2, IFT81, STS, EIF2AK1, NEDD4, HERPUD1, GOSR1, LRRFIP2, FAM135A, FAM193A, ACLY, TBX5, SVEP1, SORBS1, GSTM5, JPH4, OXSM, FDXR, KCNN3, HELQ, MEGF10, PEG3, COL21A1, MLLT3, PSMA1, TRIM36, ZNF512, PLAU, HOXC4, CTNND2, COMMD6, GART, HLTF, VARS2, CNOT4, TP53INP1, HOXB3, KIFC1, SYPL1, API5, ZFC3H1, PLEKHM1, KIAA1217, ZNF483, IFT56, P2RX2, KIF5B, CRACD, HSPB1, PHLDB1, C2orf42, CD63, CLEC1A, PTEN, PLAT, EXOSC5, TDRD1, NMNAT1, SLC12A5, MATR3, KCNC4, GGA1, ELMO3, B3GALT4, LILRB2, KIF18A, MAOA, CROT, CMIP, XK, TAF6, PEG10, RFFL, ZBTB17, MIA2, MAPRE1, FUT8, TBC1D2, LRRC14, HAUS1, NXF1, KIFC3, NDEL1, ANKRD12, STK4, PNPLA7, GALNT3, FRAS1, RNF31, PPP2R5E, NUMB, TEX14, APLF, GRIN2A, SMAD4, MAP7D2, MSN, STRA6, MEF2C, C12orf57, NFYC, PLBD2, CCDC8, APRT, PTBP1, TTC21A, CLTC, EI24, NFRKB, SETD5, HNRNPF, GNB5, TAF6L, MIPEP, SLC4A10, ANXA6, INTS9, PLEKHA6, TRIM35, TLN1, PIK3C3, AOX1, CYFIP1, E4F1, NAAA, NR4A3, PFN1, SMAD9, NLE1, NANP, COL27A1, RNF113A, SFT2D1, ANKHD1, COPB1, SCN3A, HAUS4, RBM6, GNAO1, XG, DNM1L, TPX2, CCL14, PON2, CATSPERG, BAZ2A, VAV1, TRIOBP, TBC1D7, BEST1, TTLL3, EDF1, STOX1, ZFYVE16, ZNF518A, SNX19, IQGAP2, RAB3A, CLSTN3, AXL, MTUS1, CCDC39, F5, ZC3H6, SHISA4, COL14A1, F8, PTN, CD34, PTPN9, DYRK1B, CSMD1, PRDM16, PIP5KL1, SLTM, HDAC3, ZBTB32, SERPINB5, USP45, SRPX, ALDH6A1, ZNF593, REG4, SF3A3, SGSM1, CROCC, NSL1, CDCA2, EIF5, ANTXR2, B4GALNT1, ATP13A3, ARHGAP20, ZNF142, SSX2IP, PGBD2, PCNT, MCF2L, PIKFYVE, ARRDC3, SEZ6L2, PKP2, PPFIA3, ARHGEF10, AKT1, FRMPD2, TGFBR3, PYCR1, ZWILCH, CUL2, GIPR, PNRC1, PHF20L1, ZNF597, ZNF585B, CKAP2L, AVL9, MKS1, HEATR5B, THY1, FANCD2, BICD1, CLCN5, ATP10D, ACSS3, ZNF750, MAST2, EVL, PRKD2, ZNF395, DHRS13, AKAP7, SYNE1, WNK3, MLC1, SBNO1, DISC1, KLK12, DPP8, HSPA1L, GPR158, CACNA1A, SPOP, SF1, PKD1, UHRF1, ANK3, PCDHGB7, SDK1, BCL11A, EEF1E1, TRIM68, CPT1C, SUPT5H, C19orf44, PLAAT5, PROC, RTKN, SSH3, CDH23, DSC3, COL4A4, HAVCR2, SCN5A, SH3TC2, BRD1, HSPA14, PLK4, PTPRG, ITGA2, LILRB3, ELP3, C3orf62, KCNH8, RBP1, CYP27B1, CERT1, SHC1, DUSP4, CACYBP, ABCA3, SP1, LYAR, SLC25A13, PLD1, DOCK7, LUC7L, PLCB4, ASXL2, CYP27A1, ZNF44, BLM, MRC2, KCTD10, INSIG1, FER1L5, TTC39B, HSP90AB1, SKIC2, ACADS, MECR, PLXNA2, ZDHHC9, ENO1, NOTCH4, SLC37A4, IGFBP6, ITGAX, CHRD, JAG2, MAP1A, TBC1D22A, SUMF1, TNS1, USP34, SH3D19, TTLL11, ZDHHC15, IARS2, KIF17, ACACA, SDC1, ADCY6, PCDHA1, SGPL1, FLVCR2, TDRD5, FHIT, VPS54, ADRA1A, SNX31, RASL12, AGPS, NUP188, GSDMB, FN1, RAB24, ZNF707, RB1, TRAIP, WDR90, MRPS25, TJP2, C6orf62, EVPL, TRMT2A, IGSF6, TBC1D19, PSMD6, RSPRY1, PNKD, MCAT, TRPM6, PAQR4, CHD6, CD40, ZNF286A, ITGB4, PACS2, DNASE2B, ATXN1, ERBB3, VAPA, APEH, DIO1, ZNF804A, UTP15, OSBPL3, HNRNPA0, SLC9A5, TRMT6, GBP2, SCYL1, APOL1, PHF14, DONSON, NOP58, GTSE1, KLK3, CILK1, S100A4, TFCP2L1, HDAC6, FBN2, SLC4A8, EDNRA, BIRC5, HHAT, ERLEC1, SLITRK2, BBS4, NPC2, B3GAT1, RNF149, KCNJ5, ESRP1, GRIN1, TTC4, INTS5, TOP3A, ELOVL6, WSCD2, GMPPB, KIF20A, PLA2G2A, SLC16A7, NCOR1, USP48, ZNF846, IRX3, NLRP12, TPSG1, SLC22A17, FBXO5, FZD5, ARHGEF19, FRG1, MCM7, MYO16, KIAA1549, PDLIM5, NIT1, ISLR, FGFR2, HSPA9, PIGO, SOX6, SCUBE2, RAB34, TXNIP, NVL, DRC9, STK32C, ABCG1, PLB1, NTRK3, PFKM, MMUT, RSBN1, PICK1, CEP290, BMPR2, RBMX, BPHL, U2AF1, LRRC7, CHERP, LGR6, ANXA2, ANGPT1, PCDHGA6, BUD13, GOLM1, PRMT5, WDR73, QKI, SHC4, ZFPM2, ITPR2, COX10, AP4E1, RAB5C, DHX32, H2AC20, FGFR1OP2, FILIP1, SLC25A27, SORCS2, TTC22, INSYN2A, CCBE1, RAP1GAP2, ZNF678, ZNF146, ASCC3, JMJD4, ANKLE1, CDC27, SCARA5, PCSK6, EIF2AK3, MYOT, CHRDL2, DAB1, ACAN, STRN3, CRK, SIGLEC9, ADRB2, MKI67, HIRIP3, DDX17, PEDS1, FLNA, ZNF274, BAZ1A, VPS13A, CYFIP2, TRAK1, CPEB1, ABCC5, IL33R, LCN2, SLITRK3, LRRTM4, ZNF516, PRDM15, LRRK1, NPHP1, HSPA8, DHPS, SMCR8, CAMK2D, BUB1, ZDHHC11, MYO9B, SEMA6D, NLGN4X, GLT8D2, EFHC1, ITGA6, BRWD3, CCNL2, CDKL2, HSPA4, TATDN3, CARS1, MCTP1, TBCD, TRIM9, PCDHGA10, TSPAN9, PRKD3, RAB35, ABCD3, SDHC, SLC9D1, KCNQ5, DCAF4, SLC5A8, SNX12, TYW1, TIMM13, ZNF276, NCF2, ZIC5, BCOR, CACNB2, SGIP1, POLR1A, CAPZA1, CREB3, LPP, MAMLD1, SLC44A5, APBA2, TIGD3, IRF9, NLRP1, PROX1, ATP2B1, DTL, ZNF282, FUT2, TRIP12, CASP1, SRRD, CYP7B1, MOV10L1, KRT16, EEF2, PCDH9, GAD1, ZFHX3, FAS, MUC6, DLG5, GIMAP8, STAT5A, IRAG1, ZNF721, NOS1, WDR3, QTMAN, ACCS, EVX1, EPHA10, MYL6, SLC19A2, MKRN1, EGF, SH3BP2, PLEKHA2, KCNAB1, DSP, LRRC49, AGL, FNDC1, GUCY2C, ACE, H2AC11, PI4KA, HOOK2, PFKP, IFIT5, CRYBG3, CLGN, SYT11, PTGS2, AOC3, GCC2, INPP5D, LARS1, SYNPO, DNAJB11, LTAP1, CDC14B, EIF2B1, AKAP9, CABP4, LAMB3, PAK6, FOXP2, TRPV4, ATXN7, DSCC1, ANKRD52, AVPR1A, SLC6A15, CD82, SNX18, AKAP12, SLC39A14, FADS2, PLEKHH3, CD8A, GAB2, ICA1L, TDRKH, SPTBN1, RHOT1, PMFBP1, CSRP1, FKBP4, ITGA3, RNF213, ZSCAN22, PRKACA, EFCAB7, LTBP3, TCF21, DEPDC1, TBC1D22B, SERPING1, CENPP, GPR155, FRMD5, SLITRK4, DIO3, ST6GALNAC4, RGL1, INHA, KIF5C, ZNF143, KANK1, SURF4, CAMTA1, PICALM, NCAM1, DNAI7, ZRANB1, SLC22A4, XRCC4, FOXA1, PDK4, PABPC3, MYBPC1, DEK, MEX3B, USP12, VCP, SDCBP2, PPM1G, SLC11A1, UTP3, ATPAF2, PKNOX2, DHX38, NRXN3, SEC14L1, BACH2, LAMA2, SS18L1, IVD, SALL1, CLN5, NDC80, VSIG10, PGM3, SLC25A38, CACNA2D3, DDX50, NAGS, TUBGCP6, CLCNKB, VPS13D, BTBD7, KRT18, VILL, MYOF, PYGL, NPAT, BANP, MLH3, ATP8A1, GAPVD1, ATR, CKMT2, PPP1R3B, GOLGA4, GHRHR, KHNYN, CEP55, PBX3, XPC, NALF1, AMIGO2, CA14, TPM4, ATP11B, PDE1C, VHL, TBX3, PHC2, TBX15, ETV3, CSPP1, AQP4, MTOR, MME, EPHA3, TMEM184A, GRIN3A, NUMA1, PER3, CDYL, FERMT2, CES1, LRP1B, RUSC1, COMP, FSCN2, NR1D2, CDH24, WDR46, PRPH2, UBA5, RPP38, ZBTB24, EDIL3, DDIT4, TNNI2, MORN3, DMAP1, ATN1, SLC8A1, BTBD10, GLUL, VPS36, MOSPD3, DIP2A, LARP1, TCF12, ELOVL4, ZNF473, SLC25A28, PCDH10, PI4K2A, MYLIP, NEBL, CAPN12, EPHB2, SLC7A8, REC8, PPRC1, MEN1, XPO5, TCF4, TNFRSF18, NCOA5, WDR31, COG6, MTIF2, PTPN3, ATP6V1A, RECQL, PRMT3, ECE2, GPR75, CRHBP, UBE2D3, KIAA0319, MPRIP, STAT5B, GBP4, PRX, BCL6, SEPHS2, FES, PDE8A, ANAPC2, LIG1, MAP7D3, COPZ2, MS4A14, KIAA0319L, PTPRE, RIPK2, TGFB1I1, TMEM71, IGF2BP2, PLXNB3, ZNF549, LRRN3, XPO6, CRNKL1, RASGRF2, GRM2, DUSP1, LSR, KLHDC9, MCM4, RHBDD1, MYLK3, MAGED1, LCP1, CNPY2, SH3PXD2B, USP9X, BRME1, ROCK1, SETBP1, DSTN, PLOD3, GPR87, SUSD4, EXOC4, PIBF1, POLD3, ZFAT, AFAP1L1, CDK5RAP3, SMPD2, CPAP, PRPF40B, HFM1, EGFLAM, IL4R, PDCD11, POLR1B, KRT23, OXR1, MYL12B, CSTF3, IER5, ISM2, SLC35H1, C1orf116, HEY2, GIGYF1, PTPN23, DMXL2, SLC38A2, CALCOCO1, TARS2, TIAM2, TIPARP, HSD11B1, ZAP70, THOC5, GNL1, ARHGAP5, CCDC85A, UBA7, SOD3, TTC13, CES2, DNMT1, MAPKAPK5, CNTN1, PCDH18, WSB1, MYO9A, SGSM3, TAGAP, LRP10, XPNPEP3, HSPH1, CACNA2D1, APLP2, CKAP5, PHIP, ALDH1L1, ADAMTSL1, GNB1L, ATG2A, IRAK2, GAL3ST3, MDC1, FTO, SCARB1, C6orf89, ABCC9, PPP1CA, LZTR1, ZMIZ2, CACNA2D4, OTUD4, SYCP2L, SNAPC1, KDM4C, RPRD1B, MCOLN1, PSRC1, SLC43A3, TMEM176A, AFG2B, GPR107, RASSF9, KBTBD3, POMGNT1, MPHOSPH10, DMD, RAPGEF2, HAPLN1, ZFYVE1, FANCB, EEA1, KIFAP3, PSD, RAB37, MYO5C, AOC2, APOBEC3D, STK24, TYW3, LARS2, L1CAM, CCDC110, ATF7IP, RYR1, SIRT7, ZCWPW1, PIK3R5, NAV2, SSTR1, SPTAN1, PFDN5, PEX3, SLIT3, LILRB5, SLC49A4, KPNA4, COX7A1, CIT, PI16, RFC3, TNRC18, PYCARD, CASZ1, DLG2, BBS9, WDR75, SPINK5, STAU2, MPHOSPH8, HDAC9, PRDM2, PAX5, ADAMTS2, TFG, NNT, ENOX1, PABIR1, KDM6A, DGKD, TACC2, NLN, HSP90AA1, WWC2, SRP54, CYP2W1, TLK1, PASK, BMI1, NLRC5, TG, SUMF2, CTNNB1, KIF2A, ZNF606, SPARCL1, ACVR2A, DGKZ, KLHL13, DUOX2, NTM, BBS12, ADRA1D, NR3C2, PTGS1, VGLL3, THTPA, EPN1, GALNT10, IRF6, PRG4, GLDN, GPATCH4, IL6ST, CCDC136, NR2F1, POLQ, HYCC1, PRR16, TECPR2, MIS12, COL11A2, ACSM3, SGSH, JPH2, DUOX1, VAV3, RBM12B, EPB41L1, ETFA, HIVEP2, MCC, TEAD1, NTRK1, LRRC43, LAMA3, ADAMTS5, CILP, DCLRE1C, TRPM3, ADCY3, PPP3CA, SORCS1, HMGCS1, LIFR, MDFIC, HAP1, KLHL2, TLL1, C9orf85, ZNF536, ARHGAP25, DDX56, TBCK, TCF7L2, MIPOL1, ZMYND11, TRIM37, ENC1, MAP6, FANCF, TMTC3, PPEF1, PSD4, SLC25A21, NELL1, LEF1, TRPV6, MTHFR, DUS3L, DACT1, ESYT1, PRKAR1A, BLCAP, OBSCN, TEK, PLEKHA5, DPH2, AUTS2, KCNAB3, TTC7A, CLK2, SH3PXD2A, FGF7, PTCD3, KLHL5, EPRS1, SSH1, KRT19, NPHP4, MASP1, ANAPC5, DDO, VPS13B, MYLK4, COL6A3, TRPC4, TBC1D15, ARSB, FAM181B, TRAF3IP2, MNT, SECTM1, INPP5E, DPP3, BLTP3B, TMEM143, CCDC7
